Paper: PMC12695453
Gene lists read by software from the paper's tables and supplementary files (Rummagene). Names were converted to human gene symbols, whatever the organism studied; row order is not kept.

Column: JCPE-53-117-s001.xlsx-Table_S5-Unnamed_1
Genes (33): CYP2C19 CYP2D6 CYP2C9 FCGR2C CACNA1B CASP3 C1QA CACNA2D1 CACNA1I CACNA2D3 FDPS CYP1A1 FCGR3A CACNA1C CYP3A4 ABCB1 CYP2B6 PTGS2 GGPS1 FCGR2A VEGFA CYP3A5 CA1 FCGR2B CACNA2D2 FCGR1A CASP9 C1QB ABCC1 CACNB1 CYP2C8 SMPD1 C1QC

Column: JCPE-53-117-s001.xlsx-Table_S8-Table_S8_SMR_analysis_results_for_drugBank-derived_targets_associated_with_periodontitis_FinnGen_cohort_in_the_deCODE_cohort
Genes (10): GGPS1 CASP3 CA1 SMPD1 C1QC FCGR2A CACNA2D3 FCGR2B FCGR3A VEGFA

Column: JCPE-53-117-s001.xlsx-Table_S9-Table_S9_SMR_analysis_results_for_drugBank-derived_targets_associated_with_periodontitis_FinnGen_cohort_in_the_UKB-PPP_cohort
Genes (8): CASP3 CASP9 VEGFA FCGR2B C1QA CA1 FCGR2A SMPD1
